Paper: PMC3077050
Gene lists read by software from the paper's tables and supplementary files (Rummagene). Names were converted to human gene symbols, whatever the organism studied; row order is not kept.

Column: NIHMS254846-supplement-10.xls-Sheet1-Gene
Caption: as the dominating deletion mechanism, and MEI as the dominating insertion mechanism (Fig. 4BC, **Supplementary Table 11**)
Genes (2266): A2ML1, A4GALT, AAGAB, ABCA1, ABCA3, ABCA6, ABCB11, ABCB5, ABCC1, ABCC4, ABCC9, ABCD2, ABCD3, ABCG1, ABI3BP, ABLIM1, ABLIM2, ABLIM3, ABR, ABTB3, ACBD4, ACE, ACOT12, ACOT6, ACOXL, ACSBG2, ACSF3, ACSL3, ACSL5, ACSM3, ACTN2, ACTR10, ACTR5, ACVR1, ACVR1B, ACVR1C, ACYP2, ADA, ADAM10, ADAM12, ADAM18, ADAM32, ADAM9, ADAMTS12, ADAMTS14, ADAMTS17, ADAMTS2, ADAMTS7, ADAMTS8, ADAMTSL1, ADAMTSL2, ADAMTSL3, ADARB1, ADARB2, ADCK1, ADCY10, ADCY2, ADCY3, ADCY8, ADCY9, ADGB, ADGRA3, ADGRB1, ADGRB3, ADGRD1, ADGRE3, ADGRL4, ADGRV1, ADH4, ADIPOR2, ADORA2B, ADRA1D, AFAP1L1, AFAP1L2, AGAP1, AGBL3, AGBL4, AGMO, AGPAT4, AGPAT5, AGPS, AGRN, AHCTF1, AHI1, AHRR, AIFM2, AIG1, AK4, AKAP13, AKAP17A, AKAP6, AKAP9, AKR1C4, AKR1E2, AKT1S1, AKT3, ALDH1A1, ALDH1A2, ALDH1A3, ALDH3A2, ALG14, ALK, ALKBH3, ALKBH8, ALLC, AMDHD1, AMPH, ANGEL1, ANGPT1, ANKAR, ANKLE2, ANKMY1, ANKMY2, ANKRD10, ANKRD12, ANKRD13C, ANKRD30B, ANKRD30BL, ANKRD33B, ANKRD36C, ANKRD40CL, ANKRD55, ANKS1B, ANLN, ANO1, ANO3, ANO6, ANO9, ANP32B, AOAH, AP3B1, AP3D1, APBA2, APBB1, APBB1IP, APBB2, APOL3, APP, APPBP2, APTX, AQP8, ARFGEF3, ARFIP1, ARHGAP15, ARHGAP18, ARHGAP19, ARHGAP26, ARHGAP32, ARHGAP39, ARHGAP40, ARHGAP42, ARHGEF1, ARHGEF10, ARHGEF3, ARHGEF4, ARID1B, ARID2, ARID5B, ARL3, ARMC2, ARMC7, ARMC9, ARNT2, ARRB2, ARSB, ART4, ASAP1, ASB7, ASCC2, ASIC2, ASNS, ASPH, ASTN2, ATAD3A, ATF1, ATF7, ATG16L1, ATG9B, ATL2, ATP10A, ATP11A, ATP11C, ATP12A, ATP1A3, ATP2B3, ATP2B4, ATP5F1A, ATP6AP2, ATP6V0A2, ATP6V0D1, ATP6V1B1, ATP6V1E1, ATP8B1, ATP9B, ATPSCKMT, ATXN7L1, AUTS2, AVEN, AVL9, B3GALT5, B4GALNT3, BABAM2, BACH2, BAG1, BAIAP2L1, BANK1, BAZ1A, BAZ2B, BBS9, BCAR3, BCAS1, BCL2L14, BCLAF1, BCR, BDP1, BEND3, BET1L, BICD1, BLOC1S5, BLTP3A, BMP6, BMP7, BMP8A, BMPR1A, BMPR2, BNC2, BOC, BOD1, BOK, BORCS5, BPGM, BPIFA3, BPTF, BRAF, BRF1, BRINP1, BRSK2, BTBD19, BTBD8, BTBD9, BTNL2, C1QBP, C2CD2, C2CD3, C6, C8orf34, CA10, CAB39L, CACHD1, CACNA1A, CACNA1C, CACNA2D1, CACNA2D4, CACNB2, CACNB4, CADM2, CADPS2, CALCB, CALCOCO2, CALCR, CALD1, CALN1, CAMK1D, CAMK2A, CAMK4, CAMKK1, CAMKMT, CAMTA1, CAP1, CAP2, CAPRIN1, CAPZB, CARD10, CARD14, CARM1, CARMIL1, CARS2, CASP1, CASP8, CASS4, CASZ1, CATSPERE, CATSPERT, CBFA2T2, CBFA2T3, CBL, CBX1, CBY1, CCBE1, CCDC102B, CCDC120, CCDC146, CCDC148, CCDC149, CCDC15, CCDC150, CCDC171, CCDC178, CCDC192, CCDC30, CCDC47, CCDC60, CCDC73, CCDC85C, CCDC88B, CCDC93, CCNB1, CCND2, CCND3, CCNJL, CCNY, CCR6, CCSER1, CD109, CD200R1L, CD36, CD4, CD44, CD99L2, CDA, CDC14B, CDC42BPA, CDCA2, CDH10, CDH12, CDH13, CDH18, CDH19, CDH23, CDH4, CDH7, CDH8, CDIN1, CDK13, CDK14, CDK15, CDK19, CDKAL1, CDKL1, CECR2, CELF4, CEMIP2, CENPC, CENPU, CEP104, CEP112, CEP120, CEP43, CEP85L, CERS3, CERS6, CFAP221, CFAP251, CFAP263, CFAP44, CFAP46, CFAP61, CFAP77, CFAP90, CFAP96, CGAS, CHD2, CHD4, CHIA, CHMP1A, CHPT1, CHRM3, CHRNB3, CHST11, CHST8, CHST9, CHSY1, CHSY3, CIMAP2, CIMIP6, CKAP2, CKAP5, CLCN5, CLCN7, CLDN12, CLEC10A, CLEC6A, CLIC2, CLIC4, CLIC5, CLMB, CLNK, CLSTN2, CLTCL1, CLVS2, CLYBL, CMYA5, CNBD2, CNIH3, CNKSR3, CNMD, CNN2, CNNM2, CNOT1, CNOT4, CNTLN, CNTN3, CNTNAP2, CNTNAP3, CNTNAP4, CNTNAP5, CNTRL, COBL, COG3, COG4, COL11A1, COL18A1, COL19A1, COL21A1, COL22A1, COL23A1, COL24A1, COL26A1, COL28A1, COL4A1, COL4A2, COL4A4, COL4A6, COL5A1, COL5A3, COL6A1, COL6A5, COL6A6, COL9A3, COLEC12, COMMD10, COMMD7, COMT, CORO2A, COX16, COX7A2, CPA6, CPAMD8, CPB1, CPEB1, CPED1, CPLANE1, CPLX1, CPM, CPNE4, CPNE7, CPO, CPQ, CPS1, CPXM2, CR1L, CRACR2A, CRB1, CREB3L2, CREB5, CREBBP, CREG2, CRIM1, CRK, CRPPA, CRTAC1, CRTC3, CRX, CRYBG1, CRYBG2, CRYM, CSF1R, CSF2RA, CSGALNACT1, CSK, CSMD1, CSMD2, CSMD3, CSNK1G1, CSNK1G2, CSPP1, CSRNP2, CSTPP1, CTDP1, CTIF, CTNNA1, CTNNA3, CTNND2, CUX2, CWC27, CXCL1, CXCL16, CXorf38, CXorf66, CYP3A4, CYP3A43, CYP4F2, CYP4F3, CYP4F8, DAAM2, DAB1, DAB2IP, DACH2, DACT2, DAP, DAP3, DAPL1, DAXX, DBN1, DBX2, DCAF6, DCC, DCDC2, DCDC2C, DCLK1, DCST2, DCUN1D2, DCX, DDX10, DEAF1, DELE1, DENND1B, DENND2A, DENND2C, DEPDC1B, DET1, DEUP1, DGCR2, DGKB, DGKD, DGKE, DGKH, DGKI, DHCR24, DHRSX, DHX32, DHX37, DHX57, DIAPH2, DIO1, DIP2B, DIP2C, DIS3L2, DISC1, DISP1, DLC1, DLG2, DLGAP1, DLGAP2, DLGAP4, DMBT1, DMD, DMKN, DMPK, DMRT1, DMXL1, DMXL2, DNAAF5, DNAAF9, DNAH11, DNAH14, DNAH17, DNAH3, DNAH5, DNAH6, DNAH7, DNAH8, DNAH9, DNAI4, DNAI7, DNAJC24, DOCK1, DOCK10, DOCK2, DOCK4, DOCK5, DOCK7, DOCK8, DOCK9, DOK6, DOP1B, DPF3, DPH6, DPP10, DPP6, DPY19L4, DPYSL3, DRAM1, DRC11, DRD3, DSC3, DSCAM, DSE, DST, DTNA, DYM, DYNC1H1, DYNC2H1, DYNC2I1, DYNC2I2, DYNLRB1, DYRK3, DZIP3, ECHS1, ECPAS, EDARADD, EDIL3, EEA1, EEF1A1, EEIG1, EFCAB8, EFHC1, EFNA5, EGFR, EGLN1, EGLN3, EHD1, EHMT1, EIF3A, EIF3E, EIF3M, EIPR1, ELF1, ELL2, ELMO1, ELOVL2, ELOVL4, EMID1, EMILIN2, EML4, EML6, ENAH, ENOX1, ENPP2, ENTPD7, ENTR1, EPB41L3, EPHA10, EPHA3, EPHA4, EPHA6, EPHB1, EPHX1, EPS15, EPSTI1, ERBB4, ERBIN, ERC1, ERG, ERGIC1, ERICH1, ERO1B, ESCO2, ESR1, ESRP1, ESRRB, ESRRG, ETV6, EXOC3L4, EXOC4, EXT1, EYA1, EYA3, EYA4, F10, F13A1, FAM107B, FAM120AOS, FAM124A, FAM135B, FAM13A, FAM13C, FAM167A, FAM168B, FAM184A, FAM184B, FAM20A, FAM78A, FANCA, FAR2, FARS2, FARSB, FAT1, FAT3, FBLN1, FBN2, FBRSL1, FBXL13, FBXL17, FBXL20, FBXO11, FBXO16, FBXO33, FBXO36, FBXO42, FBXO5, FBXO8, FBXW4, FBXW7, FBXW8, FCER2, FER, FERMT1, FEZ2, FGF13, FGF14, FGF16, FGF18, FGGY, FHIP1A, FHOD3, FILIP1, FKBP15, FKBP5, FKTN, FLI1, FLT4, FMN2, FMNL2, FNDC1, FNIP2, FNTA, FOXI2, FOXP2, FOXP4, FRAS1, FREM2, FREM3, FRMD1, FRMD3, FRMD4A, FRMD6, FRMPD2, FRMPD4, FRY, FSHR, FSTL1, FSTL4, FSTL5, FUNDC2, FUT8, FUT9, FXN, FXR2, FYB2, GABBR2, GABPB1, GABRG2, GABRG3, GABRR1, GAL3ST2, GALK2, GALNS, GALNT1, GALNT10, GALNT13, GALNT14, GALNT18, GALNT5, GALNT7, GALNT8, GALNT9, GALNTL5, GALNTL6, GARIN5B, GARNL3, GAS2, GAS6, GATA4, GATA5, GATD1, GBP3, GCFC2, GCHFR, GCNT1, GCNT2, GCSH, GDAP1L1, GEMIN5, GET3, GFPT2, GFRA1, GFRA3, GFRAL, GHR, GIGYF2, GIP, GLCE, GLIS3, GLOD4, GLP2R, GMDS, GNA12, GNAL, GNAQ, GNG2, GNG7, GNGT1, GNPNAT1, GNS, GOLGA1, GOLGA8B, GOLM1, GON4L, GORASP2, GPATCH1, GPATCH2, GPBP1, GPC1, GPC5, GPC6, GPCPD1, GPHN, GPR137B, GPR137C, GPR141, GPR143, GPR149, GPR156, GPR158, GPR26, GPR39, GPR4, GPSM1, GPT2, GREM2, GRHL2, GRIA1, GRIA3, GRIA4, GRID1, GRIK2, GRIN2A, GRIN3A, GRIP1, GRK4, GRK5, GRM8, GRTP1, GRXCR1, GSG1L, GSTA1, GTF2F2, GTPBP4, GTSF1, GUCY1A1, GUCY1A2, GYG1, H2BC5, HACD2, HACE1, HAUS7, HAVCR1, HBS1L, HCFC2, HCN2, HDAC4, HDAC9, HEATR5A, HECW1, HGF, HGSNAT, HHAT, HHLA1, HIP1, HIP1R, HIVEP1, HIVEP2, HIVEP3, HK3, HKDC1, HLA-A, HLA-DRB1, HLA-DRB5, HLCS, HLTF, HMBOX1, HMCN1, HMCN2, HMGB1, HMGCLL1, HMGN5, HMGXB3, HNF4G, HNRNPM, HORMAD1, HPD, HPN, HPSE2, HS2ST1, HS3ST2, HS3ST4, HS6ST3, HSD17B2, HSD17B3, HSF2BP, HSPG2, HTR3B, HTR5A, HUNK, HYDIN, IARS2, IBA57, ICA1, IFT122, IFT52, IFT81, IFTAP, IGDCC3, IGF2BP3, IGFL3, IGSF21, IKBIP, IKBKB, IKZF3, IL1R1, IL1RAPL1, IL1RAPL2, IL1RN, IL21R, IL2RA, IL32, IL3RA, IMMP2L, IMPG1, INPP4B, INPP5A, INSR, INSYN1, IPCEF1, IPO11, IQCH, IQCJ, IQGAP3, IQSEC3, IQUB, ITGA1, ITGA11, ITGA4, ITGA6, ITGAM, ITGB2, ITIH5, ITPK1, ITPR2, IVD, IWS1, JADE3, JAG2, JAK3, JAKMIP3, JARID2, JAZF1, JHY, JPH3, KANK1, KANSL1, KASH5, KAZN, KBTBD11, KCMF1, KCNAB2, KCNB2, KCNC3, KCND2, KCNE4, KCNG2, KCNH1, KCNH6, KCNH7, KCNIP1, KCNJ12, KCNK2, KCNK9, KCNMA1, KCNQ1, KCNQ2, KCNQ3, KCNQ5, KCNS3, KCTD1, KCTD16, KDM4B, KDM4C, KDM6B, KDM7A, KGD4, KHDRBS2, KHDRBS3, KIAA0825, KIAA1217, KIAA1328, KIAA1549L, KIAA1614, KIAA1671, KIAA1958, KIF1B, KIF26B, KIF3B, KIR2DL4, KIRREL1, KIZ, KLF12, KLF7, KLHDC10, KLHDC4, KLHL1, KLHL14, KLHL27, KLHL3, KLHL32, KLLN, KLRB1, KMT2C, KNDC1, KRR1, KRT77, KRTAP9-7, KSR1, KSR2, L2HGDH, L3MBTL4, LAMA1, LAMA2, LAMA3, LAMA4, LAMB4, LAMP2, LAPTM4B, LARGE1, LARP1, LBH, LCE3C, LCOR, LCP1, LDHC, LDLRAD4, LEPR, LGI1, LGR5, LHFPL2, LHFPL3, LHFPL6, LHPP, LHX4, LHX9, LIFR, LIMCH1, LINGO1, LINGO2, LLGL2, LMBR1, LMBRD1, LMF1, LMF2, LMTK1, LMX1A, LNPK, LOC102725191, LOXL4, LPCAT1, LPIN2, LRFN5, LRMDA, LRP1B, LRP2, LRP5, LRRC27, LRRC40, LRRC63, LRRC69, LRRFIP1, LRRK1, LRRN4, LRRTM4, LTBP1, LUZP2, LY75, LYPLA1, LYRM4, LYST, MACROD1, MACROD2, MAD1L1, MAD2L2, MAEA, MAGEB6, MAGI2, MAGI3, MALRD1, MAMDC2, MAML2, MAMLD1, MAN1A1, MAN1B1, MAN1C1, MAOB, MAP2K1, MAP2K5, MAP3K15, MAP3K2, MAP3K4, MAP3K5, MAP3K7, MAP4K4, MAP7, MAPK14, MAPKAP1, MAPKAPK5, MAPRE2, MAPT, MARCHF1, MARCHF11, MARCHF4, MARCHF8, MARCO, MARVELD2, MAST2, MAST3, MATR3, MBNL2, MBOAT4, MBOAT7, MBP, MBTD1, MC2R, MCC, MCF2L, MCM2, MCM6, MCM8, MCTP1, MCTP2, MDFI, MDGA2, ME3, MED16, MEF2C, MEGF10, MEGF9, MEI1, MERTK, METTL21A, MEX3C, MFF, MGA, MGAT4C, MGAT5, MGLL, MICAL2, MICU2, MICU3, MID1, MIDEAS, MIER2, MINAR1, MINPP1, MIS18BP1, MKLN1, MKX, MLC1, MLIP, MMP11, MMP16, MMP20, MMP26, MN1, MOB3B, MOCS2, MON2, MORF4L1, MOSMO, MOV10L1, MOXD1, MPP4, MPP7, MREG, MRGPRX1, MRM3, MROH2A, MROH2B, MRPL23, MRPL42, MRPL50, MRPS23, MSH2, MSH3, MSI2, MSR1, MSRB2, MTAP, MTDH, MTFR1L, MTMR3, MTMR7, MTUS2, MUC12, MUC19, MUC2, MUSK, MXRA5, MYCT1, MYEF2, MYH10, MYH14, MYH9, MYO10, MYO16, MYO1D, MYO3A, MYO3B, MYO5A, MYO5B, MYO5C, MYO6, MYO9A, MYOM2, MYT1, MYT1L, N4BP1, NAA16, NAA20, NAA30, NACC2, NAGPA, NALCN, NALF1, NAV3, NBEA, NBPF3, NBR1, NCAPD2, NCAPG2, NCAPH2, NCBP3, NCK2, NCKAP5, NCMAP, NCOA7, NCOR1, NCOR2, NDC80, NDFIP2, NDUFA10, NDUFAF6, NEB, NEDD4L, NEDD9, NEGR1, NEK9, NELL1, NELL2, NEO1, NEU4, NF1, NFATC1, NFE2L3, NFIA, NFIB, NHS, NHSL1, NIBAN1, NID1, NINJ2, NIPA1, NKAIN2, NKAIN3, NKAIN4, NLRP1, NLRP2, NLRP5, NME7, NMNAT2, NNT, NOD1, NOL11, NOL4, NOP14, NOS1AP, NOTCH1, NOTCH4, NOTO, NPAS1, NPAS2, NPAS3, NPLOC4, NPR2, NR3C1, NR6A1, NRG1, NRG3, NRIP3, NRK, NRP1, NRXN1, NRXN3, NSMCE2, NSRP1, NT5DC4, NT5M, NTAN1, NTF3, NTM, NTN1, NTRK2, NTRK3, NTSR1, NUB1, NUBPL, NUP155, NVL, NXN, NXPE1, NXPH1, NYAP2, OBI1, OBSCN, OCA2, ODAD2, ODF2L, ODF4, OGFOD3, OIP5, OLA1, OPCML, OPRM1, OR10H1, OR2L13, OR4C3, OR5P3, OR6K6, OR9Q1, ORC3, ORC5, OSBPL8, OTOR, OVCH2, OXR1, P2RX2, P4HA1, PABPC1L, PACRG, PACS1, PADI4, PAIP1, PAK1, PAK5, PALLD, PALS2, PAM, PAN3, PANX1, PAPPA2, PAQR5, PARD3, PARD3B, PARN, PARP8, PARVA, PARVB, PASK, PATJ, PBK, PBLD, PC, PCBD2, PCBP3, PCCB, PCDH11X, PCDH15, PCDH9, PCGF1, PCLAF, PCM1, PCMTD1, PCMTD2, PCNT, PCNX1, PCSK5, PCSK6, PDE10A, PDE11A, PDE1A, PDE1C, PDE3A, PDE4D, PDE4DIP, PDE6A, PDE6B, PDE7B, PDGFD, PDHA1, PDIA4, PDLIM3, PDPN, PDSS1, PDSS2, PDZD2, PDZK1IP1, PDZRN4, PEDS1-UBE2V1, PER2, PFKP, PGK1, PGM5, PGPEP1, PHACTR1, PHACTR3, PHF21A, PHF21B, PHLDB3, PHRF1, PHYHD1, PI4K2A, PIAS1, PID1, PIGN, PIK3C2G, PIK3C3, PITPNA, PITPNC1, PKHD1, PKHD1L1, PKM, PKNOX2, PKP2, PLA2G2C, PLA2G4A, PLA2G4C, PLA2R1, PLBD1, PLCB1, PLCB4, PLCL1, PLCXD3, PLD5, PLEC, PLEK2, PLEKHA7, PLEKHB2, PLEKHG4B, PLEKHH2, PLIN2, PLIN4, PLPP1, PLPP4, PLPPR1, PLPPR3, PLSCR4, PLTP, PLXDC2, PLXNC1, PNKP, PNPLA7, POFUT1, POLA1, POLE2, POLR3B, POM121L12, POPDC1, POT1, POTEA, POTED, POU2F1, POU6F1, POU6F2, PPFIA2, PPFIBP1, PPIH, PPM1B, PPM1H, PPM1L, PPP1R12B, PPP1R12C, PPP1R13L, PPP1R1C, PPP1R21, PPP1R3B, PPP1R9A, PPP2R2B, PPP2R2D, PPP2R3B, PPP2R5C, PPP2R5E, PPP4R1, PPP4R2, PPP4R3A, PPP5C, PPP6R2, PRCP, PRDM11, PRDM15, PRDM16, PRDX1, PREX2, PRIM2, PRIMA1, PRKAA1, PRKAG2, PRKAR1B, PRKCA, PRKCB, PRKCE, PRKCZ, PRKG1, PRKN, PRKRA, PRKX, PRLR, PRMT3, PRMT8, PRORP, PRPSAP1, PRPSAP2, PRR16, PRSS38, PRSS57, PSD3, PSMA8, PSMD1, PTBP3, PTCD1, PTCH1, PTDSS2, PTEN, PTER, PTGS1, PTH2R, PTK2B, PTN, PTP4A2, PTPN13, PTPN2, PTPN9, PTPRA, PTPRD, PTPRE, PTPRJ, PTPRK, PTPRM, PTPRN2, PTPRO, PTPRT, PTPRZ1, PWWP2B, PXDN, PXDNL, PXK, PYGL, QTGAL, R3HDM1, RAB11FIP3, RAB12, RAB17, RAB1A, RAB20, RAB31, RAB3C, RAB3GAP2, RAB40B, RAB7A, RABEP1, RABGAP1L, RAD51B, RAD51C, RAD52, RALGAPA2, RALGAPB, RANBP1, RANBP17, RAP2A, RAPGEF4, RAPGEF5, RAPGEF6, RARS2, RASA1, RASA3, RASEF, RASGEF1A, RASSF3, RBAK, RBFOX1, RBFOX3, RBM19, RBM20, RBM44, RBMX2, RBPMS, RC3H1, RCAN2, REEP1, RELL1, RELN, RERE, REV1, RFPL4A, RFX4, RFX7, RFX8, RGL3, RGS13, RGS17, RGS6, RGS7, RGS7BP, RHBDL3, RHNO1, RHOF, RHOJ, RHOT1, RIC1, RIC3, RIMKLB, RIMS1, RIMS2, RIMS3, RIPOR2, RIT2, RNASE3, RNASE7, RND3, RNF145, RNF150, RNF169, RNF175, RNF216, RNF220, RNF38, RNF44, RNF8, RNGTT, RNLS, ROBO1, ROBO2, ROCK2, ROR1, ROR2, RORA, RPGRIP1, RPGRIP1L, RPH3A, RPH3AL, RPIA, RPL37, RPN2, RPS23, RPS6KA2, RPS6KA3, RPTOR, RRAS2, RRBP1, RSF1, RSPH9, RSPO1, RSPRY1, RSRC2, RSU1, RTCB, RTN4RL1, RUNX1, RUVBL2, RXYLT1, RYR2, SAA1, SACK1B, SAMD11, SAMD12, SAP130, SARAF, SARDH, SASH1, SATB2, SBF2, SBK2, SBNO1, SCAF8, SCAMP1, SCAMP4, SCAPER, SCARB1, SCFD2, SCG3, SCHIP1, SCMH1, SCML4, SCN3A, SCO1, SCUBE1, SCYL2, SCYL3, SDC2, SDCCAG8, SDF4, SDK1, SDK2, SEC11A, SEC24A, SEC63, SELPLG, SEMA3A, SEMA3C, SEMA3E, SEMA4D, SEMA5A, SEMA6A, SENP8, SEPTIN9, SERAC1, SERGEF, SERPINB8, SETBP1, SEZ6L, SFMBT1, SFRP4, SFXN5, SGCZ, SGIP1, SGK1, SGSH, SGSM3, SGTA, SH3BGR, SH3GL3, SH3RF1, SH3TC2, SHANK2, SHC2, SHISA6, SHISA9, SHISAL1, SHLD1, SHROOM2, SIL1, SIRAL2, SIRT3, SIX2, SKA1, SKA3, SKIC3, SLAIN2, SLC10A7, SLC12A1, SLC12A7, SLC12A8, SLC14A2, SLC15A2, SLC15A5, SLC16A7, SLC17A9, SLC19A1, SLC19A2, SLC1A1, SLC1A7, SLC22A25, SLC24A2, SLC24A4, SLC25A16, SLC25A18, SLC25A24, SLC25A37, SLC27A6, SLC28A1, SLC2A12, SLC2A14, SLC2A5, SLC30A10, SLC30A7, SLC35F3, SLC36A3, SLC38A1, SLC38A10, SLC38A9, SLC39A11, SLC44A3, SLC44A5, SLC4A10, SLC5A5, SLC66A1, SLC6A12, SLC8A1, SLC9A2, SLC9A3, SLC9A6, SLC9A9, SLC9B1, SLC9D1, SLCO1B3, SLCO1C1, SLCO3A1, SLCO4A1, SLIT3, SLX9, SMAD1, SMAD2, SMAD3, SMAD4, SMC1B, SMCO2, SMG1, SMG6, SMIM12, SMIM9, SMKR1, SMOC1, SMOC2, SMU1, SMURF2, SMYD3, SNAP47, SND1, SNPH, SNRPD3, SNRPN, SNTB1, SNTB2, SNTG1, SNTG2, SNX24, SNX25, SNX29, SNX31, SNX7, SNX8, SNX9, SOAT2, SOCS5, SORBS1, SORCS2, SOX5, SOX6, SOX7, SP100, SPACA9, SPAG16, SPAG17, SPAG9, SPATA17, SPATA24, SPATA3, SPATA45, SPATA7, SPEF2, SPEG, SPIC, SPIDR, SPINK5, SPIRE1, SPIRE2, SPOCK2, SPOCK3, SPRN, SPRR2B, SPSB4, SPTA1, SPTB, SPTBN1, SRFBP1, SRP14, SRRM4, SSBP2, SSC5D, SSH2, ST6GALNAC3, ST7, STAM2, STARD10, STARD13, STARD6, STARD9, STAU2, STEAP1B, STIM1, STK10, STK26, STK32A, STK32C, STK38L, STK39, STMN4, STON1-GTF2A1L, STOX1, STOX2, STRN3, STX16, STX8, STXBP5L, STXBP6, STYK1, STYXL1, STYXL2, SULT2A1, SUN1, SUN3, SUPT6H, SUSD1, SUV39H2, SV2C, SVIL, SVOPL, SYCE2, SYCP1, SYN3, SYNDIG1, SYNE2, SYNJ2, SYNM, SYPL1, SYT1, SYT11, SYT14, SYT17, SYT3, SYT9, TAB2, TAF2, TAF3, TAF4, TAFA2, TAFA5, TANC2, TAOK1, TAP2, TARBP1, TASP1, TATDN3, TAX1BP1, TBC1D12, TBC1D13, TBC1D15, TBC1D16, TBC1D2, TBC1D22A, TBC1D22B, TBC1D32, TBCA, TBCD, TBX15, TBXAS1, TCERG1L, TCF25, TCF7L1, TCFL5, TCN1, TCOF1, TDG, TDRD5, TDRD9, TDRP, TEAD1, TEAD4, TECPR2, TECRL, TEFM, TEKT5, TENM1, TENM2, TENM3, TENM4, TEX11, TFDP1, TFEC, TFIP11, TG, TGDS, TGFBR3, THEMIS, THRAP3, THSD4, THSD7A, THSD7B, TIAM1, TIPIN, TJP1, TJP2, TLE1, TLL1, TLN2, TMC5, TMC6, TMCC1, TMCO1, TMEM117, TMEM126B, TMEM131, TMEM132B, TMEM132C, TMEM132D, TMEM135, TMEM163, TMEM170B, TMEM18, TMEM184B, TMEM192, TMEM196, TMEM200A, TMEM229B, TMEM243, TMEM255A, TMEM255B, TMEM38A, TMEM38B, TMEM41B, TMEM63C, TMEM68, TMEM71, TMIGD3, TMPRSS13, TMTC1, TNC, TNFAIP2, TNFSF13B, TNIK, TNKS, TNN, TNNI3K, TNPO1, TNR, TNS3, TOP1MT, TOP3B, TOX2, TOX4, TP53, TP73, TPCN1, TPH2, TPK1, TPO, TPPP, TPX2, TRABD, TRAF3, TRAF3IP3, TRAF7, TRAP1, TRAPPC11, TRAPPC6B, TRAPPC9, TRDN, TRERF1, TRHDE, TRIM33, TRIM37, TRIM48, TRIM5, TRIM67, TRIM9, TRIO, TRMT61B, TRMU, TRPA1, TRPC4AP, TRPC6, TRPM2, TRPM3, TRPM7, TRPS1, TSBP1, TSGA10, TSHR, TSNARE1, TSPAN14, TSPAN7, TSPAN8, TSPO, TTBK2, TTC34, TTC39C, TTC6, TTC7B, TTLL11, TTLL7, TTLL8, TUBA3E, TUBGCP2, TUBGCP3, TUBGCP6, TULP4, TUSC3, TWSG1, TXNRD1, TXNRD3, TYR, TYRO3, TYW1, UACA, UBASH3B, UBE2E3, UBE2F, UBE2J2, UBE2W, UBE3D, UBL3, UBR2, UGCG, UGGT1, UGGT2, UGP2, UGT1A8, UIMC1, ULBP1, UMODL1, UNC13A, UNC13B, UNC5D, UNKL, UPP2, UQCR10, USH2A, USP11, USP14, USP22, USP29, USP32, USP43, USP47, USP48, USP8, USP9X, USPL1, UST, UTP20, UTRN, UVSSA, VANGL1, VAPA, VARS2, VAV1, VAV2, VAV3, VAX2, VEGFC, VIPR2, VIT, VMP1, VPS13D, VPS45, VPS53, VRK2, VSTM4, VSTM5, VWA3B, VWA8, VWF, WASF1, WASF2, WBP11, WBP1L, WDFY4, WDR25, WDR27, WDR64, WDR70, WDR76, WDR88, WDSUB1, WFDC3, WFDC8, WNK1, WNT7B, WSCD2, WWOX, WWP2, WWTR1, XIRP2, XKR4, XKR6, XKR9, XPNPEP3, XPR1, XRCC4, XRN2, XRRA1, XYLT1, XYLT2, YES1, YTHDC2, YY1, ZAN, ZBED4, ZBTB20, ZBTB46, ZC2HC1B, ZC3H11A, ZC3H12C, ZC3H3, ZC3H4, ZC3H7A, ZC3HAV1, ZCCHC24, ZCCHC7, ZDHHC11, ZDHHC14, ZDHHC15, ZDHHC21, ZDHHC7, ZFAND2A, ZFAND3, ZFP14, ZFP2, ZFP64, ZFPM1, ZFPM2, ZFR2, ZFYVE28, ZHX3, ZMAT1, ZMAT4, ZNF107, ZNF124, ZNF14, ZNF140, ZNF148, ZNF195, ZNF235, ZNF267, ZNF276, ZNF277, ZNF28, ZNF311, ZNF322, ZNF341, ZNF398, ZNF407, ZNF423, ZNF429, ZNF438, ZNF490, ZNF512B, ZNF516, ZNF521, ZNF525, ZNF529, ZNF534, ZNF536, ZNF544, ZNF558, ZNF568, ZNF598, ZNF609, ZNF618, ZNF623, ZNF66, ZNF664, ZNF665, ZNF695, ZNF697, ZNF700, ZNF701, ZNF71, ZNF713, ZNF714, ZNF730, ZNF77, ZNF787, ZNF804A, ZNF804B, ZNF831, ZNF880, ZNF90, ZNF92, ZNG1E, ZPBP, ZRANB3, ZSCAN18, ZSCAN29, ZSCAN31, ZSCAN5A, ZSCAN5C, ZSWIM5, ZZEF1
